Gene lists read by software from the paper's tables and supplementary files (Rummagene). Names were converted to human gene symbols, whatever the organism studied; row order is not kept.

Genes (2256): CATSPER1 SLC68A1 ACVR2A SNX17 BTBD19 CDC25C CCNK DCUN1D4 KRABD4 ZNF302 GLCE DENND2B CHID1 ST7L TRPS1 MAPK12 KIF2A BRD10 ATP11A IFT122 ZNF195 SLC25A44 TCEAL8 MARK3 TERF1 GLT8D1 SLC22A5 ACACB KIF14 MBNL2 ADGRL2 RPAIN UBQLN1 ANKRD17 MBNL1 CUL9 RABGAP1 CAPN7 CIRBP SNX19 PREPL PRORP SDK1 DCXR PLCB4 TMEM260 TMEM87B KLHDC1 DNAJB4 ZNF410 SHMT2 DAG1 SPATA13 AUP1 STAU1 SLC22A15 RALGAPB MLXIP GON4L PXN ROBO3 MANBA SUPT20H CTDSPL2 ZNF502 GABPB2 AP1G2 ZNF654 TARS3 CAMTA1 VPS13B NCOA7 CEP350 YPEL5 UBE2Q2 FKRP SRRM1 DYRK1A SSBP2 SLC7A6 CACNA2D4 CEP63 FKBP1A CSNK1A1 KCTD9 DDX41 TSFM ARHGEF11 CLK3 TPK1 ARL16 ANKFY1 FN1 ZMYM6 PPOX CCDC61 PI4KA SNCAIP SHFL CDK5RAP3 CDK11A ZNF888 RPS19 SLC2A8 POGZ TOP6BL PPP1R21 FAM221A SLC25A23 HDAC11 ZNF569 CALM2 ANO6 IRAK1 SAP30BP AHI1 BBC3 ABLIM3 APBA3 ZEB1 GGCX WDR90 SLC25A26 PLEKHA1 SCARF2 VPS25 ENTPD6 WDR13 DSTYK NRG1 LMO7 FOXP4 RNF135 INTS3 TMTC2 MORF4L1 GET4 HDAC6 RNMT RIF1 HADHB SLC25A36 SIM2 IKBIP UBE2J2 PAK4 SCML1 MVK ANKRD12 LCLAT1 MPHOSPH8 TMEM41B DOCK4 IFT56 FAHD2A SETD5 TCF4 RANBP17 SPG7 PLCD4 ARHGAP22 RAD51D SLFN12 SLC35G1 FBLIM1 MRPL55 ADAMTS16 BEST3 CFDP1 OSGEPL1 DHRS1 CEP83 SPHK1 CERS4 PARD3 BTN2A1 AASS TANK TCF7L2 SLC25A22 THAP5 CAP1 KCNG1 HEATR6 TAB2 TCEAL9 ARPC1B NSMF EXOG MAPKAP1 ANAPC4 MCM10 CALM3 TRMT11 DPY19L4 FAM227B JMJD8 ZNF782 ADPRM SAMD4A CSF3 PTER PCM1 ARIH2 TMEM107 EMSY ELOVL1 SP2 RPS6KA4 D2HGDH PIN1 N4BP2L2 ZNF607 CLCF1 CD99 PIGO COL12A1 TRPC1 MRS2 ACIN1 ZNF133 MCM8 GTF3C5 CD44 TYMP NAB1 U2AF1 WDR53 TLR4 ATP6V0D1 AGO4 CEP290 KBTBD2 UBR2 ZNF35 RPL23 ABHD14B ST7 NCOR2 PEX1 STAU2 LRRC37B TBC1D7 P4HA2 ERMAP IFI27L1 TBCK CNN2 GDNF PABPC1L FIZ1 BAZ2A MIB2 MYCBP2 SF3B1 ZNF263 FAAP20 RTEL1 SLC25A37 FAM204A SGK3 ARID1B RNF185 KCTD18 NHEJ1 WIPF1 PFKM GIGYF1 FBXW11 CTDSP2 NAV2 CPLANE1 EIF5A DDX17 ATE1 YWHAE SDHAF3 RALGPS2 COQ8A COX20 CFAP20DC OBSL1 CCDC191 ABHD11 DDR2 ZNF846 DNHD1 CYP27B1 MEGF8 DUS4L KIFC3 USP30 HDLBP POLE PLXNA2 FIRRM CNOT10 RPL15 BBS9 FST STAC3 PCGF6 TESK2 ZNF148 RAB14 C2orf76 DOCK9 TUBA1B NDUFAF7 TM7SF3 ALG13 SPAG1 SORBS3 CHTF18 NEDD4L KLHDC4 PAM AKAP11 SMC6 IFI44L MEN1 GGA1 ARL4A ATP5F1C OPTN IMMP1L CENPK AMT UNC13D DDO ANTKMT SLU7 EVA1C NFIB GNL2 SCML2 MARS1 CCDC66 F3 CIZ1 OTUD5 R3HDM1 ZXDC BRIP1 HNRNPR WDR27 B4GALT4 ADK MLPH ZNF232 CSTPP1 IFRD2 PMS2 TPGS2 ARL13B CFAP299 TCF7 TCERG1 ADAM23 LOXL2 UGGT2 TNFAIP2 SLC66A2 RNF138 CARS1 ZC3H13 TLE4 PML CBFA2T2 CLINT1 PUF60 CCNL2 TACC2 SNPH NAP1L4 ACOT8 DUS4L-BCAP29 MTERF4 SRGAP2 RRP8 RFWD3 DTNB RAI14 ZMIZ2 MTCL1 FANCE DCBLD1 STAT2 TNRC18 REPS1 TMEM14B FAM135A RGMB RAP1GDS1 DZIP1L MITD1 PRDM8 PLEKHN1 MYLIP DPCD P2RX4 NHLRC3 ERCC1 GPER1 PAK1 ZNF227 ZSCAN5A RMND5B SAXO6 RPS24 BCS1L MPPE1 MARK2 NPHP3 RB1CC1 MORC3 TMEM175 GK5 ICMT ADAMTS10 ANKRD42 NLRC5 MIIP ALX1 ARMCX2 GLYCTK DUS3L CPEB2 RTKN2 RNASEH2B PCBP4 DHRS3 PBRM1 ATF2 FCRLB PDPK1 KCNMB4 CCDC122 FAR2 VPS51 AOPEP MIOX KANSL3 C17orf75 NME6 C6orf52 SEPTIN2 UQCC1 MLH3 IFI27 RAD9A MPV17 NEIL2 POLR1A ZNG1A UBL5 KBTBD8 ECHDC2 ACBD4 TIAM2 ARHGEF9 ZBTB17 GPS1 CD59 DNASE1 SLC37A3 FAM3A FBXL12 CDADC1 MDM4 NOP2 INTS8 NKTR TSPAN17 C14orf93 VPS13A NFATC4 MROH8 MANBAL AASDH ARHGAP5 RAB15 DISC1 NECAP1 TMEM39B KIF13A STRADA CACNA2D3 LPIN1 MICAL2 MINK1 PVR FAM107B UBXN11 SGTB FAM114A2 DOCK10 ADCK5 AK4 MAPK13 POFUT2 HELZ2 ZBTB35 GTF2H1 VSIG10 NAA40 PPRC1 KIF21A ABI3BP CHN1 EPG5 PHF7 IFT88 ZC2HC1A ADAMTSL5 HACL1 SLCO1A2 PTPRB BUD23 MFSD8 USP48 TJAP1 SAMD4B TYW1B MT1X CPNE7 COX11 SKP1 EIF3B ZNF266 BCLAF3 BTN3A1 ZMYM5 ALDH3A2 ZNF493 PLEKHG2 FNIP1 TMEM116 ABCD4 NEK3 PNPLA6 GLRB SETD4 EOLA1 ZSCAN32 ZNF197 ASAH2B LRCH4 TMEM33 MTO1 ZSCAN26 BEND7 ARRB2 GPATCH2L STARD3NL CEBPZOS TET3 RASEF NOL10 DTX2 CHTF8 DVL3 PALM2AKAP2 PKMYT1 CDA AIRIM SMIM11 HDAC8 NTAQ1 UBAP2 STAP2 EML3 KIAA1549L PSD4 SLC36A4 JMJD7-PLA2G4B METTL22 RUBCN YJU2B ARVCF ZNF138 RPL17 RPGR TVP23C-CDRT4 NME7 SLFN11 CCDC18 SUGP2 PRR5L WWP2 PANK2 NCKAP5L EEF2K RC3H2 FGF1 TRIM34 BBS1 SFI1 HECTD4 ENOSF1 CASD1 SLC35D2 KLHL8 SLC25A40 ANP32E GPRASP3 SEZ6L2 EIF3E RFTN1 PPP4R3A CTBP2 DGKA TRPT1 TARBP2 NAP1L1 OCIAD1 CDC42SE1 GIPC1 CEP57L1 SLC39A9 YIPF2 MTHFSD CHEK2 RPL37A IKBKB EIF4ENIF1 BCKDK ACCS KCTD17 SLC8A1 TPCN2 ZNF862 ENTREP1 CANT1 NOD1 TUG1 PRDM11 TCTN2 TTC12 NAA60 RPL10A MTRR MLX FRMD4A ANO10 RNF170 TRAPPC2L COMMD4 ZNF415 CDK4 DGLUCY PPFIA1 METTL4 DCAF10 MARK1 ZNF280D TSPAN14 IMPDH2 BCL9 AP4B1 RHOT2 LATS1 OTUD4 RPS15 IFT80 SETDB2 MICAL3 AMOTL1 CSF2RA SGSM2 WDR20 CEP135 ZC3H14 ZBED11 DET1 TFE3 PEX26 HSD17B1 ATG16L2 TGFBR3 PYROXD1 PGAP2 KIAA0586 BAZ2B DNAJC19 ACP1 PIKFYVE ZNF619 NAT1 PHYKPL CDC14B SPG11 FAM219B ENO3 ARAP3 CASP8AP2 LTBP4 ZSCAN9 CUL7 GIT2 THEM4 SNUPN ZNF512 TMBIM1 MICALL2 NBPF20 NRGN BMP2K CZIB IP6K2 PXK DPH5 CDK10 TTC39B PINX1 ZMYM3 CREM CRYBG3 CNOT2 SS18 RIC1 EVA1B SMIM29 OSBPL6 NSD2 LMBR1L TMUB2 QARS1 TPM3 PSME2 PEX5 RNF17 DHX30 PPP2R2D ZNG1F TRAPPC6A ZFX XRRA1 VCF2 PPIL3 ST3GAL2 BTAF1 HDAC7 FBRS RBM28 ALKBH2 RBMS1 DMPK KYAT3 PTCD2 INTS6L SPHK2 MAX FUS HOOK2 DCAF8 TBC1D13 TEDC1 ISOC2 ALPK1 CCNT1 ZNF417 ZNF286A CCNYL1 TMEM120A RFC5 BAX PCSK7 DCLRE1B ATP5MC1 BTN2A2 NCAM1 BCAT1 NFKB1 MOB1B AP3M2 ALDH16A1 EVI5 DRG2 SIN3B USP54 U2AF1L4 DNM1L TMEM134 MRPL30 RNF4 CRACD INTS13 AAMDC MBD1 HCFC2 MECP2 EME2 ZGRF1 N4BP2 MFSD12 APOL1 ZNF652 RNF146 FER MGAT4B SP140 SUCO ZNF653 CHD2 MRRF SEC31A EVA1A TRAPPC2 OARD1 RABGEF1 RFX8 RBFOX2 TMEM147 CPSF7 RAD1 ZNF134 IPO4 RPTOR NBPF8 GAS2L3 PITPNM1 KAT2B ZNF638 HELLS LZTFL1 DDX60L ASCC1 NBPF15 SGCE ZFP69B ARFGAP1 MACROH2A1 PLEKHA2 PMM1 PLD3 SH3YL1 CWF19L1 GSE1 IRF7 BABAM2 SYNE1 DNAL1 NPTN TCTN1 NLRX1 WDR44 DUS2 PSMD6 ERI2 ACVRL1 CAD CHKB DPM1 DRAM1 ZEB2 SNX11 CLK4 PHF14 ZNF44 CRACR2B NFRKB TROAP NUDT22 TBCEL OSGEP COL13A1 FKBP7 CENPT SYNGR2 EXOC7 SPAST OAT BCL2L12 BNC2 DNAAF11 VPS11 HAGHL NT5C TMEM94 DOK4 TCOF1 ZFTA GANAB MAP4K2 ABCC10 CREBZF SLMAP TFB2M SEPTIN6 BDH2 TATDN3 PNPLA2 ZNF185 KTN1 MAP9 SHKBP1 ABTB1 SETX TMEM234 MTMR14 WARS1 ZNF678 RAD54L SLC35D4 JADE2 RELCH ADARB1 TBC1D5 ELAVL1 DCLRE1C ZNF518A TTC3 RACGAP1 DPAGT1 MYEOV ZNF814 POU2F2 ZNF34 RPS6KB2 FCSK LIMS2 EIF4G3 SLC25A17 RAP1B KCNQ5 ZNF711 UBA52 TXNRD1 ERBIN KIF23 MED24 TTLL5 RABL2B CC2D2A HNRNPH1 PPM1F SUGT1 ZKSCAN8 USP28 ZMYND8 STARD3 CS CCDC150 ENDOV NGLY1 ACAD9 SF1 MTMR6 RESF1 ATXN2L STX16 POMT1 APLP1 PGM3 ZNF827 TOP1MT DPP7 ATG7 GINS3 GRHPR NSUN5 MAN2C1 ZSCAN25 HEMK2 EBPL WASHC2A NME3 SLC25A42 RASA3 VRK2 BSDC1 TMEM254 CACTIN FOXRED1 INTS9 ARMC8 DGUOK FAP CDIPT KMT2A THAP12 PLAC8 EIF4E2 RPP38 STK36 DCAF6 CBARP SYNM QTGAL CEP78 SLC50A1 POLR2J3 PMF1-BGLAP NUP54 ZDHHC7 TLE1 CCDC57 WDSUB1 ICE2 FADS3 USP3 SLX9 SEC24B RPL13A DDX51 PDHB YIPF1 PCNX1 CFAP251 ABCB8 KIF9 TENT2 DENND5A JKAMP GET1 ZNF211 BOLA2B GPSM2 ATPSCKMT MAP4K3 NFATC3 DLG1 RHNO1 ZFP90 MATR3 SERGEF DOCK7 ITSN2 TRMT1 MMS22L NIPAL1 PTBP1 ZNF532 SIPA1L1 ACOX3 ETV4 COA1 WSB1 SPECC1L NBPF19 TMOD3 FAM149A TCFL5 MTURN HCLS1 ARFGAP2 TRAPPC13 ADGRG1 DNMT3B CFAP54 EXD2 THOC5 CAMK2G ATP5MG DIAPH3 GGACT HYI MAPK6 SYNRG ARL1 TCF3 HMBS TSC22D2 RC3H1 ANKS3 ROGDI PRIMPOL PRMT2 L2HGDH LSM14A TMEM161A RTN4 POLI TUT4 NEMF ATP11B RNF217 PRDM5 GTPBP2 CARD8 DHCR24 RBM3 BORA RITA1 TMEM106C LARP1B FMO5 TMEM156 APLF TNFRSF25 GPS2 SMNDC1 RANGAP1 DYM EML6 C5orf22 ZNF618 MIMS1 FRMD5 ANKRD54 TOPBP1 MYO9B ZRANB2 PRELID3A LRRC71 NXF1 PDE4A ZNF544 ZNF611 DSN1 TADA2A ROBO1 HEXA TXNRD2 PFDN5 RXYLT1 CNEP1R1 ARHGAP26 P4HA1 EZH2 MTRF1 EEF2KMT GLI2 TLK2 SANBR SLC25A29 CYBC1 CSF1 NADSYN1 LRRC23 FGFR1 PYM1 FAM193B PPP3CC SSH2 WASF1 BRD9 SAT1 GPR162 KDM4C KATNA1 ERI3 CENPN IFT22 VAMP1 NDUFS8 BOC MAST4 FANCL ATG4B DYNC1I1 PTGES2 XBP1 MTMR2 HNRNPA2B1 LPCAT1 TTC33 SLC26A6 TUBE1 CDK12 PHYHD1 BSCL2 COPS6 ARPC4 PLD2 ZNF598 SLC3A2 APEH PYROXD2 PDE10A ASCC2 SLC75A1 MDM2 GAA BMAL1 XPOT PHC2 PNKP ZDHHC17 TUBB6 RWDD1 LRR1 ZNF655 ZNF300 CSRNP2 RBM23 DMD GXYLT2 GEMIN8 CPNE1 CTSL MSANTD3 PALB2 MRNIP BKGD KRT8 GNGT2 CCDC78 NBPF12 SIRT6 DEDD C2CD2L MKNK1 USF2 ITGB1BP1 POLK TSPAN5 EXOC6B TSPAN4 FAM229B LAT2 SEC31B FDXR GIGYF2 GBA2 CNOT1 CYP20A1 MICOS10-NBL1 PGF SACK1A DEMA1 TBC1D22A EFHC1 L3MBTL1 DIP2A TSNARE1 MOGS SAP30L G3BP2 CCNL1 LAMTOR3 STAT6 ZNF160 PSMA6 MYH15 CSAD TDRD3 FNDC4 NEURL4 HPF1 WDPCP ARID4B ZFPL1 CERT1 ZNF226 SMARCD1 SVIP MRPS22 MOK CNBP PORCN ZNF721 DDX52 FAT1 ORMDL1 IL11RA ECT2 SEPSECS CDK13 RRAS2 VPS9D1 ENC1 RHBDF2 ARHGAP12 ATP13A1 ASAH1 PICALM CCDC88C AOX1 HUWE1 WDR19 ST6GALNAC4 HCFC1R1 TAF1C RAB22A IMMT NBPF10 CSNK1G3 TCAIM TRAPPC6B GPBP1L1 LOC102724594 CYB5R5 P4HTM MND1 PRUNE1 NADK TAF1D OCRL NDUFAF6 CDKL3 GOLGB1 DMWD CCDC169 TNIP1 PHB2 PGAP3 PKD1L2 MID2 TMEM44 FOXJ3 PPM1A ABHD18 ZNF3 SRSF5 BPTF PLAGL1 LRIG2 RPS2 ANTXR2 DHRS2 RAPH1 PLSCR4 RAD52 TAX1BP1 AMOTL2 PABIR2 PXMP2 NPHP1 RNF213 RANBP10 SSH3 UBR3 SPIN1 PNISR RNF41 SIGIRR TMEM231 NAE1 TP53INP1 SLC35B3 DNAJC2 TRIM66 EOGT LRRC49 ALG1 DNMT3A TUFT1 PRPF38B PLD1 ERO1A GORAB SCMH1 MSL3 PKP4 NPIPB5 RNF38 ZNF559 SMG7 THOC1 PCBP2 SEC11A TRMT13 BTN3A3 MYADM HRAS NFAT5 MBD6 CXXC1 ZNF142 RPS7 WASHC5 TNIP3 NOSIP TTLL1 IL15 ZFYVE19 ERC1 MORF4L2 IL24 ZCCHC8 ZNF621 NIPA2 TNK2 RNF167 CDAN1 PPP4R1 MRPS15 ACSF3 PPA2 LRCH3 ZDHHC11 RSRC1 UNKL BEND6 TENT4B CYP2J2 WASF3 MORN4 PTPRA RGP1 DDX3X TRIM41 SLC25A16 HMGN1 INPP5K CYRIA DHPS SUGP1 TNIK CRPPA SYNJ2BP-COX16 DTX3 ITPRID2 SLC35B1 CCNE1 EP400 TINAGL1 USP21 STXBP2 SLC12A9 FBXL5 GNPDA1 PROS1 TGDS CCDC82 B3GALNT1 GNE GEMIN7 KIZ BMP1 BDNF TRIP12 DCTD GSDMB VEGFA METTL21A NFU1 EIF4A1 FBL ANXA1 METTL8 GUK1 SCN5A LRRFIP1 CABYR PDE8A ARMC6 RCOR3 PTPN22 ACAA1 ADCY6 AP3M1 EIF3I EOLA2 DENND5B LEF1 ZNF468 CASP7 CBX7 SREBF1 OSBPL10 SLC25A14 MTMR3 FBRSL1 METTL5 P3H1 BIRC6 TCEAL4 TDRKH UBE3A PRKCA PDCD6IP SETD2 SLC35E2B MYL5 NR1H3 DALRD3 USP49 BCKDHA ZNF33A NBPF26 ZFYVE27 IFI35 TMEM62 POLDIP3 NBPF9 TOLLIP ANXA11 PMF1 HEXD QTMAN PGS1 PIGB FXR1 RBCK1 GEMIN4 SPATS2 FLAD1 IL31RA PIDD1 CEP192 GABARAPL1 ANK1 CTTN EPSTI1 CRYZ C12orf56 ITGB3BP TNNT1 GSN EFEMP2 SIGLEC15 KDM4B CARD16 TRDMT1 NREP WDR73 MED15 CLDN12 MAPK8IP3 HERC3 TRERF1 BECN1 NIF3L1 CHKA PROSER3 LRP8 FBXW5 EXO1 RBM39 ABCB9 ZNF845 TNRC6C CIC ZNF662 TOR2A AREL1 CCDC186 TNFSF12 POLR2G TNC OSBPL9 MRPL48 MCM9 EIF4G1 SMC5 ZNF584 TLE3 REC8 PPFIBP1 MALT1 REPIN1 TRIM3 TOR1AIP1 ODF2 TMEM141 ANKRD9 SNX14 RBMX AKAP8L CTNNA1 CNNM2 ZNF821 APRT RANBP3 TFDP2 LRRC42 NEK6 LTBP2 LRRC46 PILRB ETV1 NSUN2 NEK1 GORASP1 TAF1 SPIN3 TMEM131L DDX19B C18orf54 STIL HDAC10 CSNK1G1 DFFB CCNT2 ASIC1 MBD5 GCOM1 CDKN1A VRK3 ANKRD11 ZSCAN21 XPO6 LRRC8D FANCI VPS13D CEP170 HNRNPM OGFOD2 CFAP298 HSF4 ZNF426 MAPK8 PEA15 TARBP1 GRB10 CPEB4 STK40 ARSA RNF121 DDHD1 PACSIN3 PPP4R3B TMEM135 PHF11 APEX1 DYRK3 ADAMTS6 PPP2R5C BLTP1 SSBP4 LYN ZBTB7B EPB41 GINS1 TSPAN1 AFDN XRCC3 CES2 CCP110 FNBP1 TRIQK MICAL1 FBLN1 ING3 SOD2 SENP6 RNF111 MKS1 SETMAR MALL RAD51C FASTKD1 CCDC90B RHOQ HM13 TMEM126B MRPL52 GABPB1 JTB TTLL3 HDAC5 ZNF473 ACADVL RALGDS ANXA2 TRNT1 ING4 TAF6 CENPH DENND3 CENATAC SPATA18 HTRA2 PLEKHG3 PLEKHA5 ZNF880 EYA3 ZNF706 MGRN1 GTF3C1 AFF1 AGPAT4 SMG1 SCAF8 NPRL2 SLC35A3 RUSC1 ANKMY1 CLK1 DEF8 LMBRD1 RAD21L1 DROSHA MTF2 SEC24C DPY19L3 TSC2 PTPA HLCS PLSCR3 HIBCH MEMO1 TCEA1 MYEF2 LPP ILDR2 SCRIB NUMA1 SLC43A3 ZSWIM8 HARS1 LLGL1 FAM110A AHDC1 EME1 SBNO1 GMIP GATAD2A SPART ZNF665 KCTD21 GUSB ALS2CL ABCC1 ANKLE2 BANP DDX42 MLH1 MRTFB RHBDD3 ZNF438 ZNF180 GALT ZNF250 MTMR11 PLA2G6 LETMD1 ODAD2 USP8 WBP1 UPP1 PPP1R12B PTPN21 SCAP DNAAF9 SUPT5H RBPJ TP53BP1 MAP3K7CL UROS CTC1 METTL25B TMBIM6 USPL1 SPNS1 MAP3K9 ZNF236 ELOC RAD51AP1 LONRF3 DONSON EEF1D ZNG1E SUPT7L THOC2 KIAA0319L NUP62 PDLIM7 UPF3A SLC39A11 DCAF16 GATD1 KLRC2 PTK2 FKTN NCOR1 CCNJ METTL2B ELFN2 AXL PPP6R3 CKB DICER1 IMPA1 CHSY1 COQ10A PAN2 RAB5IF STK25 NAPB WDR54 SEPTIN10 GPBP1 KMT5A NBAS DENND10 PSME3IP1 TFRC SPACA6 THAP6 DGAT1 GPR108 WDR91 PRKAR1A MIGA2 ZNF484 EXT2 ZNF613 LRRFIP2 TRIM7 NUP62CL TMCC1 CRCP ZHX3 TMEM205 CD22 RHOT1 ANKRD10 CAPN15 CTPS1 TMCO4 SMARCA2 MMP19 PACRGL DDX59 ANKRD28 PHF5A PSRC1 PRR11 WDR45 DCAF11 METTL26 ANAPC11 PSTPIP2 BOK CUX1 RAD23A CYB561D1 TAPBPL G2E3 PCK2 ENSA SSBP3 SYTL2 ADAM15 FLOT2 RFFL UFC1 SNRK DPP8 ZNF274 ATRX MROH1 SLAMF9 MGA MSTO1 PRR12 CD46 PDCD10 ESAM EYA4 RASAL2 TSLIG1 STYK1 ATP5MK C1orf159 TTPAL ACAD10 EIF2B5 IL17RE ATP5PO C2CD5 PISD ARHGEF7 ERCC6L2 COQ3 CEP250 KREMEN1 EHMT1 RSRC2 SPRED3 BAG4 ZNF772 PTBP2 TNRC6A FBXW2 CCDC24 NBPF1 RREB1 TBL1XR1 HSD3B7 MTFR1L TTC23 DNAH11 VPS8 STING1 DEDD2 ADIPOR2 DPF1 PLEKHA6 RSRP1 INPP5B MEAK7 CAPS2 KBTBD3 ARHGEF40 HMG20B KPNA1 FAAP100 GPR137 ATP10D YIF1A NAT9 ZNF527 CDK5RAP2 DEPDC4 ACSL3 CFAP44 MLST8 SLC38A12 FAM133B PTS UBA3 TMTC4 KCNK2 PDLIM2 EML2 TARDBP DENND4A SLC10A7 EPC1 TTC31 PPP3CB BCAT2 MED8 RHOC NCAPG2 XPNPEP3 KANSL2 QKI MTCH1 RMP64 VEPH1 NUMB ZNF10 PITPNM2 NEXN TCP11L2 TRIM16 ADD1 RPS15A FKBP1B DGCR8 KATNIP ZFAND2B VIPAS39 ZFYVE16 HARS2 CHD9 C11orf68 WDR41 TMEM267 TET2 TTC38 MATCAP1 VPS29 TGFA CARD19 NICN1 PRKX KLC1 TECR PEAK1 DAZAP1 DDX5 BTBD10 CYP2R1 QPRT USP33 FRYL TEPSIN CSNK2A1 CMC2 CHD3 RPS3 POLG STK16 PRKAG1 FRMD8 ADGRB2 MECR MYL12A EPB41L1 MRPL9 BROX DMTN CYREN ZNF714 ARMCX5-GPRASP2 SYVN1 ZC3H11A ALKBH6 NUP88 CLTCL1 ZNF708 ABCA2 CCL20 ZNF354B SERPINE1 VPS28 PRPF40B CACNB3 RIMS1 TAOK3 RCHY1 AFMID DEPDC5 IGFN1 BCL6 ST3GAL3 TMEM170A SERPINB6 PWWP2A XRN1 CLCN2 CEP164 MTHFD2L LARP4 MR1 FLT3LG YAP1 CCDC138 MGAT5B ZNF561 RABL6 ITGB1 FBXL6 RABEPK CEP95 GK TPP2 STRN3 SEC16A OCEL1 POLQ MYLK EPB41L2 NAB2 ATP1B3 NSD1 SNRPN ATXN2 MCTP1 KCNMA1 DCAKD MRPL43 BOD1L1 PDIK1L MAP2K4 KLHDC10 TBC1D16 TMEM218 PIGT EED ABLIM1 STIM1 RNF220 DPH3 GRIP1 TAMM41 TWNK KDM6A RALGAPA1 MRPL11 KIF13B CADPS2 CDKL5 RABGGTB ZDHHC12 WNK1 SECISBP2 DDAH1 ZNF852 MCRIP2 PPIA POLR1C CALU ATPAF2 ANAPC1 HPS5 SH3D19 MTA1 RPRD1B ELMOD3 CARS2 LARP7 CAPRIN2 MEIG1 BTN3A2 ALKBH8 ZNF202 ZBTB8A ORC3 RLF KAT6B ZBTB49 IFI16 FERRY3 COPZ2 CAMSAP2 ZFAND6 SLC38A9 THRB NT5C2 ILKAP MFF FGF5 LTN1 SART3 RBM25 DIAPH1 COPS3 GANC PHPT1 SLC29A1 COQ9 POLM KIAA1191 SCN8A POT1 TRAIP DBF4B LYRM1 GLS ME3 BCL9L MBTD1 ELMO2 ACYP1 TRPM4 SPAG4 DNAI4 E2F4 DPY19L2 DCAF5 CBY1 SHANK1 DYNC2H1 LDAH SCFD2 ZNF337 FCF1 PLEKHH3 RAB4B SLC44A1 OCIAD2 SENP8 FNBP4 KATNB1 USP4 STUB1 TKFC PROCR NT5C3A SCLT1 ATG4D IFTAP AAK1 PHLDB1 GTF3C2 UBE2D3 HNRNPLL SLAIN2 TASOR2 PCNX2 SGO1 CLDND1 COL16A1 TARS2 REX1BD CAMTA2 KAT8 GFPT2 UFD1 EXO5 ARFIP1 METTL6 FASTK CCDC9B PPP6R2 SYNE3 AFG1L MSANTD2 ZNF331 CASP8 AURKA WASHC3 CCSAP PTGES3L-AARSD1 RIC8B KRI1 ZNF692 APOL3 CYRIB TRA2A SPECC1 NOP56 MAMDC4 HNRNPC POLL PAX6 EEF1AKMT1 UBXN2B ST6GALNAC6 XPO1 U2SURP SFXN5 CTNNB1 LMLN SUOX CCM2 SLC38A6 ZNF345 SH3BP5L URB2 TSEN15 UTP25 MLLT10 MOB3A SIRT2 PLA2G4C TPT1 RPS6KA3 NSMCE1 CUEDC1 TUBGCP6 RFX2 TANC2 SYTL3 BCAS3 SH3TC2 ZNF140 USP13 EIF4A2 CELF1 GGA3 SPAG5 NUBP2 DUSP22 KRABD5 NCBP2 MRPS28 DIP2C BLOC1S6 CDK16 SP110 ZDHHC4 TASP1 SMC4 MED13L SNX6 APH1A MYL6 QRICH2 STIM2 ELF4 SMURF1 PPP1R16A AGAP3 BRCA1 ZNG1B PIGG AK2
Column: 41467_2022_34042_MOESM6_ESM.xlsx-2465_AS_genes_rMATS-Unnamed_1
Caption: In order to identify functional target candidates involved in ovarian cancer progression, we integrated BUD**3**  Supplementary Data 3

Genes (663): HMGN2 CYTH2 METTL3 MAVS IL32 KAT6A ZFAND1 IRAK4 YBEY ADPGK BCHE KMT2E MACF1 PRKCD PABPC1 RPS9 SH2D4A NDE1 ACBD5 MAPKAPK5 SLC8A3 FTL SOX30 SNX21 TANGO2 SLC22A1 KAT2A ATP2C1 RUFY1 ZNF18 WDR6 PSMD2 BCL11A UQCC6 FAM234A EMSY MYO15A TNRC6B NARS2 TNFAIP3 CATSPERQ TRIM59 NISCH RFX5 PTBP3 WASHC5 RPS6KA5 EXOSC2 EDNRA ITPRID2 PCID2 LYRM2 FAM120A COX7A2 EIF5B C8orf58 PRICKLE1 PARD3B PDCD6 BLM PATZ1 XIAP SSR2 NCOA6 MAGED1 DPM2 ARMH4 CREB1 CDC27 TDP1 USP37 RIPK2 THTPA RIN3 FIBP DUT SEC24D PRPF39 SIK3 UQCC3 STK35 INTS6L PKM DNAJB2 RANGRF DDX39B THAP8 MCRS1 IL7R ERMP1 PI4KB RNF7 ACTR1B GPN3 PHF3 RBM33 AGPAT5 TMEM185A ZNF28 PDCL CEP20 DRC9 MECOM USP16 LDLR TBC1D14 YARS1 ZBTB38 HDAC9 TBC1D31 YIF1B FBXO4 HLA-C AKR1A1 NCOA1 ACLY KAT14 EEF1B2 CCAR2 GMPPB VEZT RO60 MCUR1 NAA50 ACTR3 DDX11 DPF2 ARRDC1 PRP4K ALDH18A1 XPO4 SYNE4 LDLRAD3 ATP5PF GABPA MATN2 TRAPPC12 OSBP2 PHC3 STT3A TEX22 NIM1K SNX15 CCDC112 SAR1B TWF1 MPHOSPH9 CC2D1B SLC41A3 LCORL IL4I1 SEC61A2 ARAP1 ANLN TMEM94 SGK1 ZNF189 MBD4 PRMT7 SMYD3 RPE ITGB5 DOLPP1 ARHGEF10 PPP4C ARPP19 ZNF839 PDLIM5 CTSB SARAF BIN1 FANCA INTS14 AKAP10 RMP64 BCAP29 PIK3CB CCDC126 RIC8A DFFA ST3GAL5 SOAT1 SMYD2 NCAPH SMARCA1 UBC RITA1 ATP5F1D DUS2 ASB6 TRPV2 YPEL3 RPS27 GMPR2 TRMT10B TFPI HLA-B CMC4 CHMP7 PRPF38A PDZD2 HDX ADGRB3 ADISSP BCL2L13 MTHFD1L RECQL5 PLXNB3 YIPF3 MAST2 TEX10 FBXO43 PCED1A NCF2 GGCT ILK FBXO16 BCAS4 SDR39U1 THUMPD2 MT1E PIP4P1 ZNF92 RAB29 IL7 HMGA1 IMP4 MICA AKAP7 HP1BP3 ACADM SNX7 PAIP1 VCPKMT CHD1 UBE2V1 SPIDR CLCN7 DPH7 HNRNPAB PHYKPL HAUS2 HDGFL2 PRIM1 NKIRAS1 ZDHHC3 NIPBL RPN2 LRRC8A RFESD CEP85 TBC1D3 ZNF444 MAP3K8 MTRF1L RNH1 KLC2 SPP1 ATXN3 HSD17B10 MYBBP1A B3GALT4 ITGB2 LTBP3 PRMT1 DPP3 SAXO2 SNX5 RIN1 CDCA7L SLC25A31 TRIM37 KDM5B PHF8 DIABLO MELK DDIT3 IFNAR2 PYCR1 ZNF562 OSCAR PARK7 TFIP11 IQSEC1 SBF1 ELOC VCAN NCCRP1 API5 BUD31 FAM13B ACOT9 GSTT1 ZNF641 NRL LIMD2 SHOC2 CLEC2L PRPS2 RAPGEF1 IFT20 MAP3K12 ELAC2 TRMT44 SPON2 CNOT6L TIMM9 GNPDA2 BBIP1 CAPN10 LIN54 RELA DAP3 BRWD1 S100A13 YWHAZ RGS12 PRRC2C ARB2A P4HB NIT2 CCDC51 GALE CARD9 SH3BP2 CLK2 ABI1 TTC5 TMEM79 PAX8 SCP2 CHFR TACC1 FTH1 SLC25A43 ANGPT1 CLDN19 PCF11 CUTA RDH11 UAP1L1 HYCC1 SLC35A2 NTPCR ASB8 FNBP1L HFE DOK1 MEF2A NIT1 FIP1L1 RBSN VPS26A LAMA5 PSMA1 STAT1 RPS18 DDX47 PHF20 MRM2 WWP1 ZBTB48 RCAN3 SPOP PLAT FDPS EPS15L1 PRRC2B SPOCD1 PTP4A2 BMAL2 WARS1 REV3L PLOD3 ATAD3B WDR25 ZNF33B PIP4P2 ZNF83 PBX3 NELFCD CLIP4 UBE2C KIF2C USP19 SPEF2 NBPF11 RECQL TIAL1 SLC25A19 CEPT1 DBNL NENF TACO1 MUS81 PFDN6 SYNC ITM2C RUNX3 DYRK2 SH3GL1 SMCO4 INSC NAV3 PARP2 NHSL1 SREK1IP1 RASSF8 PIM2 DPH2 AMPD2 ZNF384 MKRN2OS KLF7 RUFY2 PODXL BACE2 B4GALT7 IAH1 ADGRL2 PLAU SNRNP48 POMZP3 HERPUD2 MEAK7 CRIP2 NAA16 PPIP5K2 TOR3A SPATA24 RBKS ABCC4 NFATC2 GTPBP8 NOPCHAP1 KCNC4 PRORP NSD2 NPEPL1 HOXB3 YBX3 FBXL19 DAGLB VAMP4 FMR1 MDC1 RAB6A REXO2 OGA MANEAL UHRF2 CDC7 PTMS SELENOP ATG5 ARPC2 TCEAL1 ZNF550 NOL8 PPP1R12A TTLL11 MARF1 ALG10 TMED7 CCDC14 SMC2 NUP85 TGFBR1 GOLT1B PALLD CCNDBP1 TRIT1 PPIL2 PPHLN1 SRSF11 C1RL MGAT5 RASA4 MTERF4 NEDD1 INO80E NASP PPARD HEATR3 PEAR1 TPM1 CHTOP LHPP HIRIP3 TRIM6 TLCD5 ABHD17A SH3BGRL PPCS MARCHF7 ABCC5 DXO GTF2H4 STK26 NUP98 MPI TSEN2 SLAMF7 NCK1 LTBR WASHC3 MTFR1 PCMT1 FBH1 CCDC28B ISCA2 NRM ZWINT EDA2R RPS14 FBXO38 ALDOC PLXNC1 MIS12 VPS26C MTMR10 KAT7 PKN2 ACOX1 TM9SF1 MTERF1 SCYL1 COQ8A PRUNE1 LRRC34 GLIS3 SUMF2 CCDC32 NUP50 NUP160 RWDD3 SRRM2 SMUG1 MMP23B BAG1 NPRL3 CD40 PDE6D PRR7 MICOS10 SCAF11 COA6 DCAF8 MKI67 GPR180 CHCHD7 PAQR4 GULP1 CCKAR ST6GAL1 PRPF31 TMEM183A FBXO9 RGL2 ATRIP RHBDD1 CCDC167 PNPLA8 TMX2 NRN1L DPM3 NAALADL2 PCDH18 NCLN TMEM45A ZSCAN32 AKT2 KAZN TRIM6-TRIM34 SUSD1 RAB40B ZNF7 DDR1 MPDZ NME4 NUCB2 METAP1 DDAH2 PAXX PHAF1 ZNF480 NQO2 PCGF3 PHF20L1 BTBD3 ERBB2 SKP2 MAP4 NT5C3B ACKR4 SSX2IP TRIM46 ARL6IP4 WFS1 KMT5B TBP CPS1 STAMBP NDUFA2 HNRNPDL CEP295 OXA1L RBBP6 IFFO1 POLB TMEM260 SEL1L ZNF419 TMEM129 SERBP1 TMEM51 BNIP1 ANKHD1 MED1 GABRE NMB LDAH KRIT1 ZNF141 MYO1B SPRTN ANKZF1 NPLOC4 SS18L1 ENTR1 SLC66A2 RASGEF1C GATD1 SDHA TCAP ARMH3 METTL23 ZNF608 LY6K CLASP1 AURKB ZFP64 ZBTB37 ESPL1 UIMC1 ACP2 UBXN4 STOML1 PPIG PRC1 SUN1 MYZAP C1orf174 SUPT4H1 ALAD TMEM191C SNAPC3 CNRIP1 LTO1 DCAF4 UBR5 TBC1D3F LDAF1
Column: 41467_2022_34042_MOESM6_ESM.xlsx-105_AS_genes_rMATS_Sp_MISO-Supplementary_Data_3_Target_genes_of_BUD31
Caption: In order to identify functional target candidates involved in ovarian cancer progression, we integrated BUD**3**  Supplementary Data 3

Paper: PMC9587234 (part 1 of 3)
